Paper: PMC12672787
Source: Rummagene, which extracts columns of genes from supplementary tables. Genes are given as human symbols even where the study used another organism, and not in the table's order.

Column: 41467_2025_66278_MOESM1_ESM.pdf-13-Unnamed_0
Genes (6): DONSON, MCM2, CDC45, GINS4, TOPBP1, MTBP

Column: 41467_2025_66278_MOESM1_ESM.pdf-23-Target
Genes (11): LIG1, RIF1, MTBP, CDC45, POLR2A, ORC1, GINS4, LIG3, TOPBP1, MCM4, MCM2

Column: 41467_2025_66278_MOESM1_ESM.pdf-24-Antigen
Genes (14): DONSON, GAPDH, RIF1, MCM2, LIG1, MTBP, CHEK1, MCM4, TOPBP1, MCM7, GINS4, ORC1, LIG3, CDC45
